Source: Rummagene, which extracts columns of genes from supplementary tables. Genes are given as human symbols even where the study used another organism, and not in the table's order.

Genes (33): AKT2 APEX1 ATP2B2 AUTS2 CARD8 CASP3 CASP7 CAT CDH23 FAS FOXO3 GAPDH GJB2 GRHL2 HDAC2 KCNE1 KCNMA1 KCNQ4 MAPK8 MYH14 MYO1A NOX3 OTOG PCDH15 PON3 POU4F3 PTPRN2 SIK3 STAT3 TAB2 WHRN XPO5 XRCC1
Column: 12920_2023_1790_MOESM3_ESM.docx-0-Gene
Caption: SNPs with marginal or statistical significance by χ2 test. Seven SNPs in six genes (CDH2**3**)  Supplementary Table 3: Distribution of genotypes of the selected SNPs and the results of Hardy-Weinberg test

Genes (35): AKT2 APEX1 ATP2B2 AUTS2 CARD8 CASP3 CASP7 CAT CDH23 FAS FOXO3 GAPDH GJB2 GRHL2 HDAC2 KCNE1 KCNMA1 KCNQ4 MAPK8 MYH14 MYO1A NFE2L2 NOX3 OTOG PCDH15 PON3 POU4F3 PTPRN2 SIK3 STAT3 TAB2 VANGL1 WHRN XPO5 XRCC1
Column: 12920_2023_1790_MOESM1_ESM.docx-0-Gene
Caption: to the National Center for Biotechnology Information (NCBI) database and previous reports (Supplementary Table **1**)  Supplementary Table 1: General information of 60 SNPs in NIHL candidate susceptible genes

Genes (6): CDH23 FAS GJB2 PTPRN2 SIK3 STAT3
Column: 12920_2023_1790_MOESM5_ESM.docx-0-Gene
Caption: eight candidate SNPs screened from the first stage. Five SNPs in four genes (CDH23 rs239479**5**)  Supplementary Table 5: Distribution of genotypes of 8 NIHL-associated SNPs and the results of Hardy-Weinberg test

Paper: PMC10785407
